Source: Rummagene, which extracts columns of genes from supplementary tables. Genes are given as human symbols even where the study used another organism, and not in the table's order.

Genes (39): TGFB2, ESR1, COL5A2, ZEB1, VCAN, FN1, STAT3, CALD1, COL3A1, TMEFF1, RGS2, TSPAN13, DSP, ITGB1, JAG1, KRT7, MSN, COL1A2, VIM, CAV2, DSC2, ERBB3, MMP2, F11R, SMAD2, SPP1, EGFR, TFPI2, WNT5A, FZD7, PTK2, TCF4, RAC1, SPARC, CDH1, PTP4A1, KRT19, CDH2, ITGAV
Column: 1757-2215-6-49-S4.xlsx-Additional_file_4-Additional_file_4_Gene_Symbols_Probe_Set_IDs_and_log2_expression_values_of_the_61_EMT_associated_probe_sets_used_for_the_clustering_in_Figure_3
Caption: using only genes previously implicated in EMT (Additional file 3). The results (Additional file **4**)  Additional file 4Expression values of EMT associated genes significantly differentiated expressed among patient samples analyzed in this study. Gene symbols, probe set IDs, log2 expression values, and Z-score normalized expression values of the 61 EMT associated probe sets used for the clustering in Figure 3  Click here for file

Paper: PMC3726281
